Paper: PMC9564501
Gene lists read by software from the paper's tables and supplementary files (Rummagene). Names were converted to human gene symbols, whatever the organism studied; row order is not kept.

Column: ijerph-19-12189.nxml--Factors
Caption: AVE and CR values for each dimension of the adolescents’ connectedness are shown in (**Table 5**)  Average Variance Extracted, Composite Reliability, and Factor Loadings for adolescent measurement model (n = 377)Friend connectednessK9K16K23K30K38Parent connectednessK10K17K24K31K39School connectednessK33K19K26K12K5Peer connectednessK34K27K20K13K6NeighborconnectednessK29K22K15K8K1Sibling connectednessK11K18K25K4Teacher connectednessK21K28K35K36
Genes (21): KRT27 KRT36 KRT26 KRT4 KRT38 KRT18 KRT17 KRT23 KRT9 KRT5 KRT10 KRT25 KRT16 KRT34 KRT39 KRT31 KRT20 KRT24 KRT15 KRT1 KRT19
